Paper: PMC6106933
Source: Rummagene, which extracts columns of genes from supplementary tables. Genes are given as human symbols even where the study used another organism, and not in the table's order.

Column: 12864_2018_Article_5008.nxml--Pathway_name
Caption: analysis predicted 56 pathways significantly enriched at least in one culture duration (Additional file **1**)  Expression profile of genes from the enriched pathways over time (fold untreated ± S.D., n = 5)Mineral absorptionMT2AMT1LMT1AMT1EMT1MMT1BMT1XMT1HMT1GSLC30A1Aminoacyl-tRNA biosynthesisAARSYARSMARSEPRSGARSPPAR signalingSCDACSL1ANGPTL4ME1SLC27A2GKAdipocytokine signalingNFKBIAIRS2G6PC2TNF signallingPTGS2LIFCXCL2BIRC3ICAM1CX3CL1CCL20Metabolism of xenobiotics by P450CYP1A1CYP1B1UGT2B7UGT2A3GSTA1GSTA2UGT2B15UGT2B17UGT2B10ADH1BADH1AADH1CCYP3A4CYP3A5AKR1C1AKR1C2ALDH1A3Glycolysis/gluconeogenesisG6PCFBP1ALDOBFatty acid degradationACSL5
Genes (49): AARS1, ACSL1, ACSL5, ADH1A, ADH1B, ADH1C, AKR1C1, AKR1C2, ALDH1A3, ALDOB, ANGPTL4, BIRC3, CCL20, CX3CL1, CXCL2, CYP1A1, CYP1B1, CYP3A4, CYP3A5, EPRS1, FBP1, G6PC1, G6PC2, GK, GSTA1, GSTA2, ICAM1, IRS2, LIF, ME1, MT1A, MT1B, MT1E, MT1G, MT1H, MT1M, MT1X, MT2A, NFKBIA, PTGS2, SCD, SLC27A2, SLC30A1, UGT2A3, UGT2B10, UGT2B15, UGT2B17, UGT2B7, YARS1
